Paper: PMC12478669
Gene lists read by software from the paper's tables and supplementary files (Rummagene). Names were converted to human gene symbols, whatever the organism studied; row order is not kept.

Column: JCPR-47-111.nxml-Table_1-Genes
Genes (12): AKT1 ARHGEF7 CD19 CHUK FOXO1 GTF2H4 NFKB1 PIK3CA RELA RELB TRAF2 TRAF3
